Paper: PMC11043077
Source: Rummagene, which extracts columns of genes from supplementary tables. Genes are given as human symbols even where the study used another organism, and not in the table's order.

Column: 42003_2024_6155_MOESM4_ESM.xlsx-estimated_purified_prot-; 42003_2024_6155_MOESM4_ESM.xlsx-reference_purified_prot-
Genes (40): CD163, CD69, CD46, CD83, CD55, CD19, CD80, CD72, CD52, CD48, CD27, CCR10, CD9, CD59, CD226, CD164, CLEC12A, TIGIT, CD22, CD99, CD28, CD36, CD47, CD14, CD40, CD274, CD68, CD63, CD200, CD81, CD24, MERTK, CD86, CX3CR1, CD244, CD93, CD109, CD96, CD70, CD2

Column: 42003_2024_6155_MOESM4_ESM.xlsx-estimated_purified_RNA-; 42003_2024_6155_MOESM4_ESM.xlsx-reference_purified_RNA-
Genes (73): CD22, CD80, CD164, HLA-B, CD9, C1orf54, LRRC37A2, CNOT1, IGF2BP2, CD93, PEBP4, JMJD6, CX3CR1, CCDC15, CD28, ZNF572, TIGIT, CD81, F5, CD86, CD244, CD68, CD70, MERTK, CLEC18A, PATL1, LGMN, GMPR, CD59, CD96, VPS13D, DCP2, XRN1, CD83, DHX9, EDC4, UBE2D1, CELSR1, CD200, CD63, LRRC37A, CD27, CD99, ERMN, ZNF852, CD163, CD14, DSC2, CD72, CD109, CD40, CCR10, CD48, SCUBE3, CD274, CD24, LYZ, CD69, CLEC12A, SSPN, CD52, CD55, DCP1A, RAB8B, CD47, CD19, CD36, CD2, ATP6V1C2, CD226, CLU, H1-0, CD46
